Paper: PMC8211390
Source: Rummagene, which extracts columns of genes from supplementary tables. Genes are given as human symbols even where the study used another organism, and not in the table's order.

Column: v1.xml-Table_1-Nearest_Gene_s
Genes (9): AOPEP CAV1 KCNN3 NEURL1 PITX2 PRRX1 TBX5 WNT8A ZFHX3
